Source: Rummagene, which extracts columns of genes from supplementary tables. Genes are given as human symbols even where the study used another organism, and not in the table's order.

Genes (9): ADCK5, EDC3, EDNRA, MATN4, PPP1R16A, PTPRF, TEP1, TONSL, TRAPPC9
Column: srep31109-s3.xls-Table_S4a_TDFat-Unnamed_11
Caption: Supplementary Table S4

Genes (19): ABCC8, ADAMTS10, ADD1, BCAR3, CDH13, CDK14, EDC3, EDNRA, MAPK8IP3, MATN4, MOB2, MSI2, P4HTM, PDGFRL, PTPRF, SOST, ST8SIA5, TEP1, UBE2N
Column: srep31109-s3.xls-Table_S4b_TDProtein-Unnamed_10
Caption: Supplementary Table S4

Genes (45): ADAM12, ALKBH1, ANKRD27, ANO10, CAMKK1, CDH15, CDH23, CHPF2, CHST8, COL13A1, CRNKL1, DYNLT2, ECI2, EPB41L5, FARS2, GABRB1, GALNT18, IGLL1, JDP2, KCNB1, KIZ, LARGE1, LDB2, MZT2B, NCDN, NGEF, NR2C2, PDE1B, PLPPR1, PTPN22, RASA3, RILPL2, RNF185, RRM2, SBF2, SCNN1B, SORCS3, STX8, TGFBRAP1, TNK2, TNR, TPST1, TREH, TXNDC5, VRK3
Column: srep31109-s3.xls-Table_S4c_SCC-Unnamed_9
Caption: Supplementary Table S4

Genes (31): ACOX3, ADAM12, ADAT1, ART1, ATP2B2, BCL2, CDH1, COG1, COMMD4, DVL1, FAHD2A, FCSK, FOXN3, GGT6, GLUD1, HK1, IGLL1, MEAF6, MECR, MED12, MTHFR, PLPP4, PSME3IP1, PTPA, SCAI, SNAI1, TEX29, TIMELESS, TMEM270, TNS1, VPS37C
Column: srep31109-s6.xls-Table_S7a_C4_0-Unnamed_8
Caption: Supplementary Table S7

Genes (11): CD200R1L, CFB, F7, IGSF3, KCNB1, NBR1, NPRL3, PAXIP1, SLC5A10, TMEM59L, UCHL1
Column: srep31109-s6.xls-Table_S7b_C6_0-Unnamed_7
Caption: Supplementary Table S7

Genes (64): ABCD1, ACOX3, ADAMTS6, ADPRHL1, ANKS1B, ATG7, BCL2, BICD2, CAMK2B, CAPZB, CD200R1L, CFB, CHFR, COLEC11, ECHS1, EEFSEC, EVL, F7, FABP3, FTO, GALNS, GAS7, GFRA2, GGT6, GHRL, GRK5, HBEGF, HS6ST3, IGSF3, KCNB1, KIRREL3, LURAP1L, MACROD1, MAD1L1, MOB3C, NBR1, NEBL, NPRL3, PALM2AKAP2, PAM, PAXIP1, PCDH7, PHACTR1, PSMA4, PTPA, RBFOX1, REXO1, RSU1, SAG, SEC13, SLC22A8, SLC25A20, SLC5A10, SOST, STARD3NL, TFCP2, TFIP11, THSD7A, TMEM229B, TMEM59L, UBE2E2, UCHL1, UNK, VIPR2
Column: srep31109-s6.xls-Table_S7b_C6_0-Unnamed_9
Caption: Supplementary Table S7

Genes (37): ACOX3, ATG7, BCL2, CAMK2B, CAPZB, CBLN2, CFB, CHFR, COLEC11, GGT6, GHRL, HBEGF, HS6ST3, KCNB1, KIRREL3, MACROD1, MCOLN1, NBR1, NEBL, PALM2AKAP2, PAXIP1, PHACTR1, PSMA4, PTPA, RBFOX1, RSU1, SAG, SEC13, SLC25A20, SOST, STARD3NL, TFCP2, THSD7A, TMEM229B, UBE2E2, UCHL1, VIPR2
Column: srep31109-s6.xls-Table_S7c_C8_0-Unnamed_9
Caption: Supplementary Table S7

Genes (209): ABHD12, ACOT7, ACSL3, ADAM12, ADGRD1, ALDH1L1, ANO10, AQP1, ARHGAP1, ARHGAP10, ARHGAP20, ARHGAP6, ARSB, ASAH1, ASB5, ASIC2, ATP5F1E, ATP9B, BFSP2, BRD3, C2CD2, C2CD2L, CACNB4, CADPS2, CAMK2B, CCDC51, CCDC83, CCHCR1, CCZ1, CD59, CD99L2, CDC45, CDH23, CDK14, CDK5RAP2, CDYL, CHGA, CHST9, CLIC5, CLSTN2, CMTM7, CNTN1, COL11A2, COLGALT2, CPQ, CRAMP1, CRHR2, CRTAC1, CRYBG2, CSGALNACT1, CUEDC1, CYP39A1, CYP4F3, DBNDD2, DCP1B, DDIT3, DLEC1, DNAJC11, DPP6, DYNC1H1, DZIP1, EDEM1, EHD1, ELN, EPB41L4A, EPHB1, ERI1, EVL, FAM110B, FAM20B, FARS2, FBXL16, FER, FHIT, FHOD3, FLNB, FN3KRP, FRS3, GALNT2, GATAD2A, GFRA2, GIT2, GLUD1, GMDS, GPR107, GRAMD1B, GRB10, GRIK4, HCN1, IGF1R, KCND2, KCNK9, KCNQ1, KIF5A, KIRREL3, KLHL22, KPNA3, KRT86, LAMA4, LPCAT1, LRRC14, LRRC8A, LSAMP, LYN, LZTR1, MACROD1, MACROD2, MAD1L1, MCC, MED12L, MIF, MLH1, MLXIPL, MOB2, MRPS15, MRRF, MSI2, MTHFD1L, MTHFS, MYH11, NID1, NOC2L, NPAS2, NR1H4, NR3C2, NRXN2, NRXN3, NTNG1, NTRK3, NUDT8, OPCML, PAQR8, PARP8, PCBP3, PCMTD1, PHKA2, PIAS1, PIGN, PILRA, PLCB1, PLCL2, PLXNA2, PMEPA1, POLRMT, POMGNT2, PRICKLE1, PRKN, PRMT8, PTOV1, PTPN1, PTPN5, PUF60, RAPSN, RASA3, RBP3, RMDN1, RNF43, RNPS1, ROR2, RPS6KA1, RPUSD1, RUSC2, SENP6, SLC22A15, SLC25A26, SLC29A3, SLC35F3, SLC44A3, SLCO3A1, SLX9, SMARCC2, SMG6, SORBS3, SORCS3, SOST, SOX5, SPEG, SPIRE2, SRGAP2, SRGAP3, ST3GAL4, STAB1, STIMATE, STK33, STON2, SULF2, TAB1, TARBP2, TBC1D22A, TMEM134, TMEM229B, TMPPE, TRIM11, TRPC7, TRPV6, TSPAN5, TTYH2, UBASH3A, UBE2E2, UBXN11, UBXN6, VPS33B, WDR25, WDR4, WIPI1, XPNPEP1, YIPF2, YIPF7, ZBTB7A
Column: srep31109-s6.xls-Table_S7e_C13_0-Unnamed_10
Caption: Supplementary Table S7

Genes (8): ATP9B, EVL, INTS1, MYL3, RPUSD1, SLC51B, TTC38, WIPI1
Column: srep31109-s6.xls-Table_S7f_C23_0-Unnamed_9
Caption: Supplementary Table S7

Genes (73): ACP3, ADK, AGTRAP, AIFM3, ALS2CL, ANKH, ANTXR1, APOBEC3A, AQP1, ATG4D, ATG7, CACNA1A, CD53, COL13A1, CPNE5, CSGALNACT1, DPP6, EHMT1, EVA1C, EVL, FAM168B, FANCA, FARS2, FGFR1, G6PD, GMDS, GRB10, GSG1L, HINFP, HOXD12, INPP5D, KCNH5, KIRREL3, KLHL25, MACF1, MAD1L1, MAP1S, MAP3K6, MARCHF8, MFAP3L, MYT1L, NCKIPSD, NDST3, NECAB2, NEIL2, NFATC1, NGFR, NPRL3, NR2C2, ODF2, OLFML2B, PBX1, PDGFA, PGS1, PHACTR1, PIK3C2G, PLCB1, PLXNA4, POR, PRKCA, PROS1, RASL11B, RBM20, RNF216, RPH3AL, SLC13A5, SMOC1, SNAP91, ST8SIA5, STK40, XRCC3, ZFAND5, ZNF180
Column: srep31109-s6.xls-Table_S7g_24_0-Unnamed_9
Caption: Supplementary Table S7

Genes (19): ADAMTS2, ATG16L1, CACNA2D3, CCDC88A, CNTN5, ERCC6, EVL, HPCAL4, LSP1, MYO10, MYOM1, NUP133, PDGFRB, PRKDC, RASL12, SERF2, TNS1, TTC38, ZNF277
Column: srep31109-s4.xls-Table_S5a_C20_5n3-Unnamed_9
Caption: Supplementary Table S5

Genes (22): ADORA2B, DNAJB6, EFHC1, ERO1A, ICA1, ITPR2, KCNH2, KCNJ1, KLHDC3, LANCL2, NFE2L1, OSBP, PCBP3, PMP22, PPP1R16B, RABEPK, RAD51B, SEPTIN11, TBC1D22A, TBC1D5, TLX2, TRPV2
Column: srep31109-s4.xls-Table_S5b_C20_4n6-Unnamed_8
Caption: Supplementary Table S5

Genes (6): ADCK5, CHPF2, MZT2B, PPP1R16A, TONSL, TRAPPC9
Column: srep31109.nxml--Gene
Caption: with MAF ≥10% were considered commonly associated SNPs with these traits, in this study (**Table 6**)  Commonly significantly associated SNPs (MAF ≥ 10%) with individual fatty acid traitsMYT1LEVLLOC512150MARCH8CDH1ANTXR1HK1CD59BICD2ERCC6PSMA4TONSLCLSTN2PILRAF7

Genes (14): ANTXR1, BICD2, CD59, CDH1, CLSTN2, ERCC6, EVL, F7, HK1, MARCHF8, MYT1L, PILRA, PSMA4, TONSL
Column: srep31109.nxml--Gene_s

Genes (25): AIFM3, ALS2CL, ATG7, ATP2B2, CCDC51, CDC45, EHD1, ERCC6, GHRL, GLUD1, KLHL22, LRRC8A, LZTR1, MACROD1, MYL3, NCKIPSD, NRXN2, ODF2, PTPA, RAD51B, RBP3, SEC13, SLC25A20, SMOC1, TMEM229B
Column: srep31109.nxml--Classification

Paper: PMC4979022
